Gene lists read by software from the paper's tables and supplementary files (Rummagene). Names were converted to human gene symbols, whatever the organism studied; row order is not kept.

Genes (71): ABI3BP ADAMTS14 ADCY9 ADORA1 AKIP1 ALPK1 APP ARRDC4 BCL6 BTBD9 CENPN CNTNAP2 COBL COL4A3 DLEU7 DNAH7 DST DYM DYNC1H1 EXOC4 EXTL3 FARS2 FCHO1 FCRL5 FMN1 GDAP2 GNG7 HPCAL1 IGF2BP2 KDM1B KIRREL3 KLF13 KLHL8 KRT77 LARP4B LDB2 MED12L MGLL MYH11 MYO15B NCKAP5L NR2C2 NTSR1 OPN3 PALB2 PLA2G4A PLCG2 PRDM16 PRKD1 RAI14 RAP1A RIPOR3 ROBO1 SATB1 SLC10A7 SLC51A SLC6A20 SNRPN SORCS2 SPAG17 SPECC1L TAF3 TMEM63C TMEM64 TNS1 UBE2E3 VAV2 WHRN ZC3H3 ZDHHC19 ZNF276
Column: 12967_2023_4835_MOESM7_ESM.xls-Sheet1-Table_S7_The_correspondence_between_SNP_and_gene
Caption: the expression of IGF2BP2. Gentamicins and Resveratrol can increase the expression of CENPN (Fig. **7**)  Additional file 7: Table S7. The correspondence between SNP and gene

Genes (72): ABI3BP ADAMTS14 ADCY9 ADORA1 AKIP1 ALPK1 APP ARRDC4 BCL6 BTBD9 CENPN CNTNAP2 COBL COL4A3 DLEU7 DNAH7 DST DYM DYNC1H1 EXOC4 EXTL3 FARS2 FCHO1 FCRL5 FMN1 GDAP2 GNG7 HPCAL1 IGF2BP2 KDM1B KLF13 KLHL8 KRT77 LARP4B LDB2 LEPR MED12L MGLL MPST MYH11 MYO15B NCKAP5L NR2C2 NTSR1 OPN3 PALB2 PLA2G4A PLCG2 PRDM16 PRKD1 RAI14 RAP1A RIPOR3 ROBO1 SATB1 SLC10A7 SLC51A SLC6A20 SNRPN SORCS2 SPAG17 SPECC1L TAF3 TMEM63C TMEM64 TNS1 UBE2E3 VAV2 WHRN ZC3H3 ZDHHC19 ZNF276
Column: 12967_2023_4835_MOESM7_ESM.xls-Sheet1-Unnamed_13; 12967_2023_4835_MOESM7_ESM.xls-Sheet1-Unnamed_14
Caption: the expression of IGF2BP2. Gentamicins and Resveratrol can increase the expression of CENPN (Fig. **7**)  Additional file 7: Table S7. The correspondence between SNP and gene

Paper: PMC10763396
